Paper: PMC11353376
Gene lists read by software from the paper's tables and supplementary files (Rummagene). Names were converted to human gene symbols, whatever the organism studied; row order is not kept.

Column: genes-15-01052.nxml-Table_1-Haplotype_Name
Genes (6): CHD7, CHDH, FGF8, GNRHR, PROK2, PROKR2

Column: genes-15-01052.nxml-Table_1-Gene
Genes (9): APAF1, APOB, CENPU, GART, ITGB2, SDE2, SMC2, TFB1M, UMPS
